Source: Rummagene, which extracts columns of genes from supplementary tables. Genes are given as human symbols even where the study used another organism, and not in the table's order.

Genes (8): ALKBH5, FTO, IGF2BP1, IGF2BP2, METTL14, METTL3, YTHDC2, YTHDF1
Column: 12967_2023_Article_4651.nxml--Model
Caption: protein synthesis. Therefore, the PI3K-AKT pathway is a critical signaling cascade in human cancers [1**2**]  Functions of m6A regulators related to the PI3K/AKT signaling pathway in cancerUpPTENDownCUL4BCDH1SOX4EGFRSHIP2TGF-β2ATG16L1–LETM1PLK1IGF1R

Genes (6): ALKBH5, IGF2BP3, METTL14, METTL3, WTAP, YTHDC1
Column: 12967_2023_Article_4651.nxml--Regulator

Genes (10): ATG16L1, CDH1, CUL4B, EGFR, IGF1R, INPPL1, LETM1, PLK1, PTEN, SOX4
Column: 12967_2023_Article_4651.nxml--Expression_of_regulator

Paper: PMC10619263
